Paper: PMC12217771
Gene lists read by software from the paper's tables and supplementary files (Rummagene). Names were converted to human gene symbols, whatever the organism studied; row order is not kept.

Column: 41598_2025_8633_MOESM3_ESM.xlsx-Pro-significant_eGene
Genes (1086): A2ML1, A4GALT, AANAT, ABCA8, ABCB9, ABCC8, ABO, ABRACL, ACOT7, ACR, ACSM5, ACSS2, ACTB, ADAM17, ADAMTS13, ADAMTSL4, ADCY3, ADCY8, ADCY9, ADTRP, AFF1, AFG2A, AGAP1, AGAP5, AIF1L, AK5, AKAP8, AKIP1, ALDH9A1, ALG12, ALG6, ALKBH5, ALOX15, ALOX5, ALS2, AMY2A, AMZ1, AMZ2, ANAPC4, ANKH, ANKRD27, ANKRD36, ANKRD36C, ANKRD44, ANKRD45, ANKRD46, ANKRD7, ANKRD9, ANXA6, AP5B1, AP5Z1, APOBEC4, ARF4, ARFGAP3, ARFRP1, ARHGAP22, ARHGAP8, ARHGEF12, ARL3, ARL4A, ARL8B, ART3, ASAP3, ASGR1, ASGR2, ASPRV1, ATF1, ATG16L2, ATIC, ATOSA, ATP1B1, ATP23, ATP2A1, ATP5MC2, ATP5MK, ATRNL1, B3GNT2, B4GALT4, B4GALT5, BABAM1, BAG3, BANK1, BARD1, BARX2, BATF3, BBS1, BBS10, BCAR1, BCDIN3D, BCL2, BGLAP, BHLHA15, BICC1, BICD2, BICDL2, BKGD, BMP8A, BRD3OS, BRICD5, BRK1, C17orf107, C19orf33, C1orf50, C22orf31, C2CD4A, C4A, C5AR1, C5orf34, C7, C8orf33, CACNA2D4, CALHM6, CALM3, CALML6, CALY, CAMK1D, CAND2, CAP2, CAPRIN2, CAPZA1, CARD14, CASS4, CAST, CATSPERB, CATSPERG, CBL, CBR4, CBX5, CBY1, CCDC107, CCDC136, CCDC178, CCDC18, CCDC50, CCDC62, CCDC71, CCDC88B, CCDC92, CCP110, CCS, CCT6B, CCT8, CD2BP2, CD300C, CD5, CD6, CD72, CDC26, CDC42EP5, CDC42SE2, CDH24, CEBPZ, CEBPZOS, CELF3, CEMIP, CEND1, CEP20, CEP250, CEP85, CEP89, CEP97, CEPT1, CER1, CERCAM, CERS6, CES3, CFAP44, CFAP97D1, CFD, CFDP1, CHAC1, CHL1, CHMP1A, CHMP4C, CHRNA1, CHRNE, CHST2, CIAO1, CISD1, CKMT1A, CLDN15, CLEC7A, CLEC9A, CLK3, CLMN, CLN3, CLOCK, CLPP, CNOT12, COA1, COBLL1, COG6, COL11A2, COL23A1, COL5A2, COMMD5, COMMD7, COP1, COPB2, COQ3, COX5B, CPNE5, CPO, CPSF7, CRAT, CRELD2, CRIP2, CRYBA4, CRYBB3, CSNK2B, CSRP2, CTSA, CTSZ, CTU2, CWC25, CXCL16, CYP51A1, CYTH4, DAG1, DAGLB, DAP3, DARS2, DBI, DCBLD1, DCLK2, DCST2, DDI2, DDX52, DDX6, DEMA1, DENND11, DENND2B, DENND5B, DGKE, DHFR2, DHRS11, DHX58, DIPK1B, DLG1, DMAC2L, DMRTA1, DNAH14, DNAH17, DNAJC18, DNAJC28, DNAJC4, DNMT3B, DPYSL5, DRAM2, DRC7, DRC9, DTYMK, DUSP14, DUSP15, DUSP3, DVL3, DZANK1, DZIP1L, E2F7, ECPAS, ECT2L, EDN3, EEF1A2, EGLN2, EIF4G3, ELAC1, ELMO1, EML1, ENAH, ENTREP3, EOGT, EPM2AIP1, ERAP2, ERCC4, ERICH1, ERLN, ESPNL, ETV7, EVPL, EXOC3, EXPH5, EYA3, F11R, F7, FAAP24, FADS6, FAM110B, FAM124A, FAM131C, FAM149A, FAM174A, FAM184B, FAM240C, FAM241B, FAM50B, FAM53A, FAM53C, FAM86B2, FAM89B, FARP2, FBLN5, FCER2, FCHO2, FGF17, FIBP, FIG4, FILIP1, FITM2, FLOT1, FLT3, FOXD4L1, FOXN2, FRMD3, FRMPD2, FRS3, FSD1, FSHB, FUOM, GABPB1, GALNT10, GALNT11, GALNT15, GATAD2B, GCC2, GCK, GCSAML, GDF11, GDF5, GDI2, GFER, GFRA1, GGA2, GGT5, GHITM, GIGYF1, GIMAP2, GLCCI1, GLMP, GLRX3, GNA13, GNGT2, GNL3, GOLGA1, GOLGA7, GOLPH3L, GORAB, GP6, GPATCH1, GPC2, GPM6A, GPR108, GPR141, GPR153, GPR156, GPR19, GPRIN3, GPX4, GRB14, GREB1L, GRHPR, GRK4, GRK5, GSDMA, GSKIP, GSTZ1, GTF2A2, GTF2H2, GTF3C3, HACD4, HADH, HAUS6, HBEGF, HDHD2, HEATR1, HFE, HHIPL2, HIC2, HLA-DOA, HLA-DQA1, HLA-G, HMGXB4, HNF4A, HNRNPDL, HOPX, HOXA5, HOXB2, HOXD1, HPN, HPS5, HS3ST1, HSD17B3, HSD17B8, HSDL2, HSF2, HSF2BP, HSPBAP1, HTRA1, HUS1, IBTK, ICMT, ID4, IER2, IFNAR1, IFNGR1, IFTAP, IGSF11, IL17RA, IL32, IL33R, IL6R, ILDR2, IMPG2, INCENP, INSR, INTS12, IPO9, IQCE, IQCH, IQGAP1, IRF2BP2, IRF3, IRF5, IRGQ, ISYNA1, ITCH, ITGB1, ITGB5, ITGB6, ITPKC, ITPR3, JAKMIP3, JOSD1, JRKL, KANK1, KANSL3, KCNK2, KCNN3, KCTD2, KCTD20, KCTD6, KCTD9, KDM3A, KDM5A, KIAA0513, KIAA0586, KIAA1143, KIAA1958, KIF12, KIF13B, KIF25, KIF3A, KIF3B, KLC3, KLF16, KLHL30, KNDC1, L3MBTL1, LAMTOR3, LBR, LDLRAD3, LEKR1, LFNG, LGI4, LHFPL5, LILRA6, LILRB3, LINGO4, LINS1, LMF1, LMO4, LMTK1, LNPEP, LONP2, LPA, LPXN, LRBA, LRCH3, LRFN4, LRRC1, LRRC57, LSAMP, LSM14A, LSM8, LSP1, LTF, LTK, LYAR, LYZL4, MACF1, MAEL, MAGEF1, MALRD1, MAMSTR, MANSC4, MAP3K21, MAP3K7CL, MAP4K2, MAP4K5, MAPKBP1, MAPRE1, MAPT, MBLAC1, MCAM, MCF2L, MCOLN3, MDM4, MED10, MED17, MED19, MED24, MED7, MEI1, METTL15, METTL25B, METTL27, METTL8, MIPOL1, MKNK1, MMEL1, MMP23B, MMUT, MOB3C, MOCOS, MON1A, MPHOSPH10, MPST, MRPL18, MRPL51, MRPL58, MRPS21, MRPS22, MRPS35, MRS2, MS4A4A, MS4A7, MTAP, MTCH2, MTFR1, MTMR6, MTRF1, MUC4, MYH7B, MYL7, MYO5A, MYOZ3, MYRF, MZT2A, NAA16, NAAA, NAB1, NAGLU, NAPA, NAV2, NCR3LG1, NDFIP1, NDN, NDUFA10, NDUFA11, NDUFAF1, NDUFB2, NDUFV2, NEK4, NFATC1, NFATC2IP, NFATC4, NFIL3, NFKBIB, NFRKB, NHLH1, NICN1, NLRC4, NLRP2, NOL4L, NOL8, NOTCH4, NOXRED1, NPAS1, NPEPPS, NPHP3, NPIPB6, NQO2, NRBP1, NSL1, NT5DC2, NTN5, NUAK1, NUCB1, NUCB2, NUDC, NUDT12, NUDT17, NUDT4, NUDT6, NUP107, NUP133, NUP42, NUP93, NUPR1, NUS1, NXPE1, NXPE3, OC90, ODAD1, OLFML3, OPN5, OPRK1, OPRL1, OR10AC1, OR13A1, OR2AE1, OR52K1, OS9, OSBP, OSBPL8, OTOF, OTUB1, P3H1, PACSIN2, PAOX, PAPSS1, PAQR6, PARK7, PBXIP1, PCBP4, PCDHGC3, PCGF2, PCSK2, PCSK6, PCSK9, PDCD1LG2, PDCD6IP, PDE3A, PDE4A, PDHB, PEAK1, PEDS1, PER3, PEX11A, PEX5, PFKFB4, PGAM1, PGBD4, PGGHG, PGGT1B, PGP, PGS1, PHKG2, PHLDA3, PIAS4, PIDD1, PIGN, PIKFYVE, PIM3, PIP4K2B, PIP4K2C, PITRM1, PKD2L1, PLA2R1, PLAAT2, PLBD1, PLEKHA2, PLEKHB1, PLEKHG1, PLGRKT, PLPPR1, PLTP, PMEPA1, PMM2, PNKD, PNMA1, PNRC2, POC5, POFUT4, POLR1H, POLR2C, POLR2M, POLR3H, POM121C, POM121L2, PPEF2, PPIA, PPIP5K1, PPOX, PPP1CB, PPP1R14A, PPP1R14B, PPP1R2, PPP1R3B, PPP2R3C, PPP3CC, PPT1, PRCD, PRDM4, PRELID3B, PRKAB1, PRKAG2, PRKAR1B, PRKD3, PRLR, PRMT6, PROC, PROCA1, PRPF19, PRPF6, PRR15L, PRR33, PRTFDC1, PRUNE2, PSMD4, PSMF1, PSMG2, PTAFR, PTGER3, PTGFRN, PTP4A2, PTPA, PTPN1, PTPN13, PTPN20, PYGB, PYGM, PYGO1, PYROXD2, QDPR, R3HDM2, RAB17, RAB21, RAB27B, RAB29, RAB36, RAB39A, RAB6A, RABEP2, RABGGTB, RAD18, RAD51C, RADIL, RALGDS, RASA3, RASGEF1C, RASIP1, RASSF9, RBM23, RCC1L, RCCD1, RCE1, RCSD1, RECQL5, REEP6, REM2, RETREG1, RFC3, RFPL2, RFT1, RFTN1, RGPD4, RGS19, RHBDF2, RHOT1, RIBC2, RIMOC1, RINT1, RNASE2, RNF130, RNF145, RNF183, RNF207, RNPS1, ROBO1, RPA1, RPAIN, RPAP1, RPE, RPL23A, RPL9, RPLP2, RPS12, RPS6KB1, RPS7, RPUSD4, RRAGD, RSPH14, RTEL1, RTN2, RUVBL1, RWDD2B, RWDD4, RYR1, S100Z, SACK1E, SAE1, SAMD5, SAPCD2, SASS6, SAXO2, SBF2, SCAP, SCHIP1, SCIN, SCLY, SCNN1D, SDHAF1, SEC61A1, SEC61G, SEL1L3, SEMA3F, SEMA4A, SEPTIN10, SEPTIN2, SEPTIN7, SETD4, SETX, SF3B1, SFRP1, SFXN2, SH3YL1, SHANK3, SHMT1, SIGLEC12, SIGLEC5, SIGLEC6, SIRPA, SIRPD, SIRT2, SKA2, SKIL, SLC10A5, SLC12A5, SLC12A9, SLC16A4, SLC16A6, SLC16A9, SLC20A2, SLC25A16, SLC26A4, SLC29A1, SLC29A3, SLC2A11, SLC2A2, SLC35F6, SLC39A10, SLC39A13, SLC39A2, SLC39A4, SLC44A2, SLC45A3, SLC49A4, SLC52A1, SLC60A2, SLC66A2, SLC67A1, SLCO5A1, SLN, SMAD2, SMARCA2, SMC1B, SMCO2, SMG5, SMIM19, SMIM20, SMIM38, SMIM8, SNAP29, SNAPC4, SNCAIP, SNRPC, SNX32, SOHLH2, SORBS2, SOS2, SP1, SP140L, SP3, SPA17, SPATA24, SPDL1, SPECC1, SPEF2, SPEG, SPMIP1, SRPRB, SRRM5, SRSF10, SSR3, ST7L, STAC3, STAG3, STAP2, STON1, STUM, STX19, STYX, SULT1A2, SURF1, SVOPL, SWAP70, SYNGR1, SYNGR2, SYNPR, SYS1, SZT2, TACC3, TADA2B, TAF1A, TAP2, TAPBP, TAS2R14, TAS2R20, TBCD, TBCE, TBKBP1, TCF19, TCF25, TCP1, TCP11L1, TCTN3, TDRKH, TEKTIP1, TESC, TESK2, TESMIN, TEX9, TF, TFAP2C, TFG, TGIF1, THAP4, THBS3, THUMPD3, TIE1, TIGD7, TIMD4, TIRAP, TLCD2, TLR1, TM2D1, TMC4, TMED5, TMED6, TMEM120B, TMEM125, TMEM129, TMEM132A, TMEM163, TMEM171, TMEM178A, TMEM181, TMEM231, TMEM258, TMIGD3, TMTC4, TNFAIP2, TNFRSF4, TNFSF18, TNFSF4, TNIP3, TNNT3, TNPO3, TONSL, TOPAZ1, TOR2A, TP53TG5, TP73, TPCN2, TPD52L2, TRAF1, TRAF3IP2, TRAPPC13, TRAPPC5, TRAPPC9, TREH, TRIB3, TRIL, TRIM14, TRIM21, TRIM24, TRIM36, TRIM37, TRIM5, TRIM8, TRIP12, TRMT10A, TRPS1, TSFM, TSG101, TSPAN14, TSPAN32, TSPAN9, TSPO, TSPYL1, TSTD1, TTC13, TTC16, TUBE1, TUFM, TUNAR, TXNDC12, TYW1B, UBE2G1, UBE2L3, UCK1, UFC1, UFL1, UMODL1, UMPS, UNC13C, USF2, USP14, USP33, USP36, UTS2B, UVSSA, VIT, VKORC1L1, VMAC, VPS35L, VPS37C, VPS8, VRK1, VSTM4, WBP11, WBP1L, WDCP, WDR11, WDR18, WDR41, WDR76, WDR83OS, WFDC2, WFDC3, WIPI1, WNT2B, WWOX, XIRP1, XKR7, XRCC3, XTBD1, YDJC, ZBTB38, ZBTB47, ZC3H7B, ZDHHC24, ZDHHC4, ZDHHC7, ZFAND1, ZFP28, ZFYVE21, ZGPAT, ZHX3, ZMYND15, ZNF124, ZNF132, ZNF18, ZNF200, ZNF215, ZNF236, ZNF254, ZNF263, ZNF273, ZNF274, ZNF300, ZNF320, ZNF331, ZNF397, ZNF483, ZNF484, ZNF497, ZNF506, ZNF529, ZNF554, ZNF565, ZNF594, ZNF639, ZNF667, ZNF689, ZNF696, ZNF704, ZNF707, ZNF726, ZNF764, ZNF793, ZNF831, ZNF850, ZNF891, ZNG1B, ZSCAN29

Column: 41598_2025_8633_MOESM3_ESM.xlsx-Sup-significant_eGene
Genes (1072): AAGAB, ABCB10, ABCF3, ABHD11, ABRA, ABT1, ACADM, ACAN, ACAT1, ACHE, ACSL6, ACTA1, ACTN1, ACTN3, ACTR3C, ACVR2A, ADAM15, ADAM32, ADAM8, ADAMTS17, ADAMTS19, ADCK2, ADCY3, ADCY4, ADCY7, ADK, ADSS1, AGAP4, AGER, AGMAT, AGPAT3, AGPS, AJAP1, AJUBA, AK4, ALAD, ALOX15, ALOX5, ALOX5AP, ANGPTL1, ANKFN1, ANKRD35, ANKRD36B, ANKRD65, ANKS1A, ANP32E, ANPEP, AP3S2, AP5M1, APLNR, APTX, AQP7, AQR, ARAP2, ARL17A, ARL17B, ARMC10, ARNT, ARPIN, ARSK, AS3MT, ASIC1, ASPG, ASPHD2, ATAD3A, ATAD3C, ATF4, ATG3, ATG4B, ATG4C, ATP5F1C, ATP6V1G2, ATP7B, ATP8A1, ATXN3, AUH, AVPR1A, B3GALNT2, B3GLCT, BAG5, BAG6, BBC3, BBS9, BCAT1, BCL2L15, BHMT, BICDL2, BIN1, BLTP3A, BLVRA, BLZF1, BMP4, BOLA2, BORCS7, BRD2, BRD3, BRD3OS, BRINP3, BTNL9, BTRC, C10orf105, C12orf43, C1QTNF4, C1orf21, C1orf50, C1orf54, C20orf203, C3orf62, C5orf63, C6orf62, CA3, CACNG5, CALN1, CALU, CANX, CAPN10, CAPSL, CARS2, CASC3, CATSPER2, CAV2, CAVIN1, CBL, CBX7, CCDC102A, CCDC112, CCDC116, CCDC170, CCDC60, CCKAR, CCN4, CCNF, CCNG1, CCNJL, CCR6, CD22, CD40, CD52, CD59, CDCA7L, CDH1, CDK10, CDK6, CDKN2C, CDYL2, CEACAM19, CENPO, CENPP, CENPQ, CEP135, CEP19, CEP44, CERS5, CFAP157, CFAP251, CFAP298, CFAP74, CFB, CGREF1, CHID1, CHMP2A, CHP2, CHRNA1, CHRNA7, CHRNB1, CHST13, CHST5, CHSY3, CISD2, CKMT1A, CKMT1B, CLCNKB, CLDN18, CLEC1A, CLIP1, CLN8, CLSTN3, CLTB, CNDP1, CNIH4, CNPY4, COA8, COL27A1, COL6A2, COLGALT2, COQ7, COQ8B, CORO6, COX15, CPEB1, CPLX1, CPNE1, CPOX, CRELD1, CRHR1, CRK, CRYBB1, CRYBB2, CRYZ, CTNNA3, CTSF, CTSK, CTSO, CTSS, CTSW, CTSZ, CTU2, CWC15, CWF19L1, CXCL11, CXCL12, CXCL5, CYB5D2, CYBA, CYP1B1, CYP26A1, CYP26B1, CYP2D7, CYP3A5, CYP4F2, CYP7B1, CYREN, DACT3, DAGLB, DAP, DBF4B, DBNL, DCAF5, DCLRE1B, DDHD2, DDIT3, DDX17, DDX50, DENND11, DENND4A, DENR, DESI1, DET1, DGAT2, DGCR6L, DHCR24, DHDH, DHODH, DIDO1, DIP2B, DIRAS2, DLD, DMPK, DMWD, DNA2, DNAH10, DNAH5, DNAJB9, DNAJC21, DOCK8, DPF1, DPP7, DPP9, DR1, DRC5, DRD1, DROSHA, DTWD2, DUS3L, DUSP8, DVL3, DYNLT5, DZIP1, EBNA1BP2, ECHDC1, ECM1, EEF1AKMT3, EEF2, EFCAB7, EFNA1, EFR3B, EFS, EHD1, EIF3E, EIF3F, EIF6, EMC3, EN2, ENO3, ENTPD1, ENTPD6, ERC2, ERLIN1, ERN1, ERV3-1, ERVK3-1, ETV7, EXO5, F2R, F2RL2, FAAH, FADS1, FAH, FAM117B, FAM135B, FAM170A, FAM171A1, FAM227A, FAM229B, FAM81B, FASTKD4, FBXW8, FCHSD2, FER, FES, FFAR1, FGFBP3, FGFRL1, FHL5, FIS1, FKBP7, FKRP, FKTN, FN3K, FOXD4, FPR1, FSTL4, FUT2, FYCO1, FZD1, GAB2, GABBR1, GALC, GALT, GATB, GATD3, GBA2, GCC1, GCC2, GCDH, GCLC, GCLM, GCNT2, GDPD5, GEN1, GFRA2, GGNBP2, GINM1, GINS1, GIPC1, GIPR, GJB5, GLDC, GLIPR1, GLRB, GLT8D1, GMCL1, GNA12, GNB5, GNG7, GOPC, GOSR2, GP1BA, GP6, GPA33, GPC1, GPHN, GPR132, GPR15, GPR17, GPX7, GRIN3B, GRPEL1, GSDMB, GSPT1, GSTCD, GSTM3, GTF2H3, GTF2IRD2, GTF2IRD2B, GUCA1C, GUK1, H3-3A, HAUS4, HBP1, HCN3, HDGF, HEATR3, HEBP1, HERC1, HID1, HINT1, HIP1, HIPK1, HLA-B, HLA-C, HLA-DMA, HLA-DMB, HLA-DOB, HLA-DPA1, HLF, HOOK1, HORMAD1, HPSE, HSD17B11, HSD17B4, HSPA2, HSPD1, HTATIP2, HYAL1, IAH1, IFFO1, IFNLR1, IFT140, IFT172, IGFBP7, IGSF10, IL16, IL17REL, IL1R1, INA, INAVA, INCA1, ING1, ING5, INHA, INHBB, INIP, INPP4A, INPP5K, INTS4, IPMK, IPO8, IRAG1, IRAG2, IRF2BP1, IRF6, ISOC1, IST1, ITFG1, ITGA2, ITGA9, ITGAV, ITGB3BP, ITGB5, ITIH4, ITPK1, JAK1, JAKMIP2, JAML, JMJD7, KANSL1, KANSL2, KCNA5, KCNJ12, KCNMB3, KCNN1, KCNQ2, KCNQ5, KCTD15, KCTD16, KDELR2, KDELR3, KDM2B, KDR, KIAA0753, KIF25, KIN, KLB, KLC1, KLHDC7A, KLHL17, KLHL23, KLHL27, KLHL33, KLHL36, KLHL41, KLHL7, KLRC2, KPNB1, KRIT1, KRT222, KRT83, KRTCAP3, KYAT3, LACTB, LAMC1, LASP1NB, LBH, LCN15, LCNL1, LDB3, LGALS1, LGALS8, LGALS9B, LIAS, LILRB2, LIMS2, LIN7C, LIPM, LITAF, LMO7, LMOD3, LNPK, LOXL1, LPAR3, LPIN2, LPIN3, LRIG1, LRP1, LRPPRC, LRRC37A, LRRC37A2, LRRC61, LRRCC1, LRRN4, LSS, LTBR, LY75, LYPD3, LYPLAL1, LYRM2, LYZ, M6PR, MAEA, MAEL, MAG, MAML2, MANEA, MAP4K4, MAPK13, MARK1, MARK3, MAT1A, MC1R, MCAM, MCF2L2, MCHR1, MCM3, MCM3AP, MCTP2, MDFIC, MDGA1, MDH1B, MDN1, MED20, MED24, MED28, MED30, MED8, MEGF9, MEN1, MET, METTL18, MFN1, MFN2, MGAT5B, MGMT, MGP, MIA3, MIEF2, MIER3, MINK1, MIOS, MKX, MLST8, MLXIPL, MMD, MMP24OS, MOB3C, MOBP, MON1B, MPP4, MRPL27, MS4A12, MSLN, MST1R, MTARC1, MTARC2, MTCL2, MTG2, MTMR11, MTMR3, MYH9, MYO16, MYOT, MYOZ2, MYT1, MZF1, NAMPT, NAPEPLD, NARS2, NAT14, NCEH1, NDNF, NDUFAF7, NELFE, NETO2, NFATC3, NFKB1, NIN, NINL, NIPSNAP3B, NKIRAS1, NME1, NME8, NMI, NOB1, NOP58, NPIPA3, NPIPB13, NPIPB7, NPIPB9, NPY5R, NQO2, NRSN1, NSFL1C, NT5C2, NT5C3A, NTAN1, NTAQ1, NTRK2, NTSR1, NUBPL, NUCB1, NUCB2, NUCKS1, NUDT17, NUP58, NUPR2, ODAD1, OPN1SW, OR13G1, OR2D3, OR8G5, OSCP1, OSER1, OTOGL, OXTR, PABPC4, PAG1, PAMR1, PANX1, PARD6G, PARK7, PATL2, PBX3, PCNX4, PCOLCE2, PCSK4, PDCD5, PDE11A, PDE9A, PDLIM7, PDXP, PDZD8, PEF1, PELP1, PHC1, PHF2, PHKG1, PHOSPHO2, PHYHD1, PIERCE2, PIGC, PIGS, PIGV, PIGX, PIP5K1B, PITPNM2, PIWIL2, PKD2L1, PKDREJ, PKIA, PKMYT1, PLA2G2C, PLA2G4B, PLCH2, PLEKHA2, PLEKHO1, PLEKHS1, PLIN3, PLSCR4, PM20D1, PMVK, PNPO, PODNL1, POLDIP2, POLE3, POLR2E, POLR2J3, POLR3C, POLR3F, POU2AF2, POU2AF3, PPIL4, PPL, PPM1A, PPP1R21, PPP2R2D, PPP3R2, PPP4R2, PPWD1, PRAG1, PRAP1, PRCP, PRDM15, PRDM2, PRDX3, PRKCB, PRKD2, PROB1, PRORP, PRPF19, PRR13, PRSS50, PSEN2, PSG1, PSG4, PSG5, PSG7, PSG9, PSMB5, PSMB9, PSME3IP1, PSMF1, PSORS1C1, PSORS1C2, PTAFR, PTPN22, PTPRF, PTPRJ, PTPRQ, PTRH1, PUS10, PUS7L, PUSL1, PWP1, PWP2, QRFPR, RAB11FIP2, RAB3C, RAB5C, RABEP1, RAD51AP2, RAD51C, RALBP1, RANBP2, RAPGEF6, RARRES2, RARS1, RASGEF1A, RBCK1, RBFA, RBM19, RDH13, RECQL4, RELL1, REST, RFTN2, RFWD3, RGS14, RHBDL3, RHOC, RHPN2, RIF1, RIPK2, RIT1, RITA1, RMI2, RNASET2, RNF123, RNF141, RNF207, RNF25, RNF40, RNF7, RNFT1, RPL22L1, RPL36AL, RPP38, RPRM, RPS14, RPS18, RPS5, RPS6KA2, RPS9, RPSA, RRM1, RRN3, RRP1B, RSL24D1, RSPO3, RSPO4, RUFY4, S100A10, SACM1L, SALL2, SAMD15, SANBR, SAP18, SCAND1, SCUBE2, SCYL3, SDHAF4, SEC23B, SELL, SEMA3B, SEMA3E, SENP2, SENP6, SEPTIN1, SERPINF1, SESTD1, SETD6, SETD9, SFMBT1, SFXN4, SGF29, SGSM2, SH3BP1, SH3GLB2, SH3RF1, SIAE, SIDT1, SIGLEC14, SIVA1, SKAP2, SKIC3, SLA, SLC13A3, SLC15A4, SLC22A1, SLC22A3, SLC22A5, SLC24A3, SLC25A17, SLC25A26, SLC25A38, SLC25A44, SLC27A5, SLC27A6, SLC2A13, SLC31A1, SLC35A3, SLC35E3, SLC35F2, SLC36A1, SLC39A11, SLC49A3, SLC52A1, SLC66A2, SLC68A1, SLC6A17, SLC7A11, SLC7A6, SLC9B1, SMARCE1, SMCHD1, SMIM1, SMIM35, SMPD3, SMU1, SMURF1, SNAI3, SNAPC4, SNCAIP, SNRNP27, SNRPD2, SNTB2, SNX11, SOCS5, SORD, SOWAHB, SPAAR, SPCS1, SPDYE12, SPIRE1, SPMAP2L, SPPL2C, SPPL3, SPRN, SPTBN5, SRGAP3, SRPK1, SSBP4, STARD10, STARD3, STARD4, STAT4, STIMATE, STING1, STK10, STK33, STK4, STON2, STRIP2, STX3, SUFU, SULT1A1, SUPT4H1, SURF6, SVBP, SYCE1L, SYNE1, SYTL1, TACC2, TAF1B, TARS2, TATDN3, TCEA2, TCERG1L, TCFL5, TCIRG1, TCTN2, TCTN3, TDRD10, TDRKH, TDRP, TEX14, TGM1, THADA, THAP5, THBS1, THEM4, THOC5, TLCD1, TLCD2, TLCD5, TLN2, TLR1, TLR10, TM9SF2, TMBIM1, TMC8, TMEM109, TMEM130, TMEM132E, TMEM140, TMEM141, TMEM165, TMEM177, TMEM200B, TMEM216, TMEM223, TMEM225B, TMEM254, TMEM98, TNC, TNFAIP6, TNFRSF11A, TNFRSF14, TNFRSF6B, TNFSF15, TNIP1, TNKS, TOM1, TOMM34, TOMM70, TOP3A, TOP6BL, TPBGL, TPCN2, TPMT, TPPP, TRAF6, TRHR, TRIM26, TRIM35, TRIM37, TRIM4, TRIM5, TRIM65, TRIOBP, TRMT61A, TRMT9B, TRUB2, TSPAN13, TSPO, TST, TTC17, TTC32, TTC34, TTC9C, TTLL6, TTPA, TTYH3, TUBA3E, TULP1, TVP23C, TWIST2, TWSG1, TXNRD3, TYK2, TYMP, UBASH3A, UBE2D3, UBE2F, UBQLN4, UBR2, UBXN2B, UCKL1, UIMC1, UNK, URM1, UROC1, UROD, USE1, USP34, USP43, VAMP3, VANGL2, VEGFB, VIPAS39, VIPR2, VLDLR, VSIG10, VSIG10L, VSIR, VTA1, VWDE, WDR55, WFDC10B, WFS1, WHR1, WNT3, WNT7A, XPO6, XRCC1, XYLT2, YIF1B, YWHAB, ZAP70, ZBTB7B, ZC3H12D, ZC3H7A, ZCCHC24, ZFAND4, ZFP62, ZFP82, ZFP90, ZKSCAN1, ZKSCAN7, ZMIZ1, ZMPSTE24, ZNF10, ZNF117, ZNF135, ZNF140, ZNF169, ZNF177, ZNF197, ZNF217, ZNF230, ZNF260, ZNF318, ZNF345, ZNF430, ZNF438, ZNF445, ZNF559, ZNF568, ZNF575, ZNF585B, ZNF600, ZNF728, ZNF732, ZNF749, ZNF783, ZNF837, ZNF839, ZNG1A, ZNHIT1, ZSCAN21, ZSCAN29, ZSCAN30, ZSWIM3
